Gene lists read by software from the paper's tables and supplementary files (Rummagene). Names were converted to human gene symbols, whatever the organism studied; row order is not kept.

Genes (9): MDH1, GOT1, ATP5F1A, IDH2, GOT2, PDHB, ATP5F1B, FH, PPARA
Column: srep17027.nxml--ID
Caption: **Table 3**  Shortlist of differentially regulated genes in CTR, RE and RVE groups, validated by 2D-DIGE proteomics and/or Western blot analysis2D-DIGEp7961693PDHB7991374IDH2FH7935627GOT1MDH1GOT28058428ATP5A1ATP5B8000603PPARA

Paper: PMC4657004
